Paper: PMC4257153
Source: Rummagene, which extracts columns of genes from supplementary tables. Genes are given as human symbols even where the study used another organism, and not in the table's order.

Column: Table1.DOCX-3-Unnamed_0
Caption: age, post-mortem interval (PMI), brain pH, RNA quality indicator (RQI), and smoking history (Table **S1**)  Click here for additional data file
Genes (18): GRID1 GRIA3 GRIA2 GRIK4 GRIA1 GRIK2 GRIA4 GRIN2A GRIN3B GRIK3 GRIK1 GRIN1 GRIN2D GRID2 GRIN3A GRIN2B GRIN2C GRIK5

Column: fncel-08-00415.nxml--Unnamed_0
Caption: and alcoholics. The level of GluN2A mRNA was significantly decreased whereas the levels of GluD**1**  Fold change in expression of ionotropic glutamate and GABA-A receptor subunitsGluA1GluA3GluK5GluN1GluN2AGluN2BGluN2DGluN3AGluD1GluD2α1α4δεγ1γ2γ3ρ2
Genes (10): GRIN2D GRIA3 GRIK5 GRIA1 GRIN2A GRIN3A GRIN1 GRIN2B GRID2 GRID1
